Paper: PMC4728460
Gene lists read by software from the paper's tables and supplementary files (Rummagene). Names were converted to human gene symbols, whatever the organism studied; row order is not kept.

Column: cancers-08-00013.nxml--Target_Protein
Caption: examined in neuroblastoma. A summary of drugs discussed in this section is available in **Table 3**  Regulators of the cell cycle affecting proliferation in neuroblastoma and the drugs that target them. Mechanism of action for each drug and stage of development in neuroblastoma is listed along with referencesODCCDK4/6CDK2/7/9CDK2CDK7Nonselective HDACsHDAC8HDAC5CHK1
Genes (5): CDK2 CDK7 CHEK1 HDAC5 HDAC8
